Paper: PMC11284290
Gene lists read by software from the paper's tables and supplementary files (Rummagene). Names were converted to human gene symbols, whatever the organism studied; row order is not kept.

Column: 2188-2126-68-6-0576.nxml-Table_3-Group_3
Genes (5): RPS19, RPS17, RPS16, RPS20, RPS18

Column: 2188-2126-68-6-0576.nxml-Table_4-Group_4
Genes (6): RPS23, RPS26, RPS21, RPS27, RPS24, RPS25
